Paper: PMC10842760 (part 5 of 8)
Gene lists read by software from the paper's tables and supplementary files (Rummagene). Names were converted to human gene symbols, whatever the organism studied; row order is not kept.

Column: NIHMS1954806-supplement-7.xlsx-DEG_SUM185_WT_VS_-_dox-gene
Genes (2194): A2ML1 AARS1 ABCA12 ABCA3 ABCA4 ABCB7 ABCC11 ABCC3 ABHD17C ABHD4 ABI3BP ABLIM1 ABLIM3 ACAD10 ACADM ACADS ACADSB ACAT1 ACBD7 ACE ACE2 ACER1 ACER2 ACHE ACOX1 ACP6 ACSL1 ACSL4 ACTBL2 ACTMAP ACVR1C ACVR2A ACYP1 ADA ADAM23 ADAMTS1 ADAMTS15 ADAMTS19 ADAMTS9 ADAMTSL3 ADCY3 ADCY9 ADD3 ADGRF1 ADGRF4 ADGRG1 ADGRG6 ADGRG7 ADGRL2 ADIRF ADORA2A ADRA2B ADRB2 ADSS1 AFAP1 AFAP1L2 AFF1 AFF2 AGBL5 AGFG2 AGR2 AIG1 AJUBA AK7 AKAP5 AKIRIN2 AKR1C1 AKR1C2 AKR1C3 AKT3 ALAS1 ALDH1L1 ALDH1L2 ALDH6A1 ALDOA ALDOC ALG14 ALPK1 ALPK3 ALS2CL AMOT AMOTL1 AMOTL2 ANKRA2 ANKRD1 ANKRD22 ANKRD30A ANKRD6 ANKS1B ANLN ANO10 ANO9 ANOS1 ANP32B ANPEP ANTXR1 ANXA1 ANXA2 ANXA3 ANXA4 ANXA6 ANXA9 AOPEP AP3M2 AP5M1 APBB2 APLP1 APMAP APOBEC3B APOL4 ARF4 ARFGEF3 ARHGAP10 ARHGAP11A ARHGAP11B ARHGAP17 ARHGAP19 ARHGAP30 ARHGAP31 ARHGAP32 ARHGAP33 ARHGAP42 ARHGAP44 ARHGAP45 ARHGAP6 ARHGDIB ARHGEF39 ARID5A ARID5B ARL15 ARL2BP ARL4A ARL4C ARL6IP5 ARMCX3 ARMCX6 ARRB2 ARRDC3 ARSJ ART3 ART5 ARVCF ASAP1 ASB9 ASCC1 ASF1B ASIC2 ASPM ASRGL1 ATAD2 ATAD3C ATF5 ATG9B ATL1 ATP10B ATP10D ATP11A ATP13A4 ATP1A4 ATP2A1 ATP2B4 ATP2C2 ATP5F1B ATP6V1D ATP8B1 ATRNL1 AURKA AURKB AUTS2 AVPR1A AVPR2 B3GALNT1 B3GALT5 B3GNT5 B3GNT7 B3GNT8 B4GALNT2 B4GALNT4 B4GALT1 B4GALT5 BACH1 BAG1 BAMBI BANK1 BARX1 BASP1 BATF BAZ2A BAZ2B BCAR3 BCAS1 BCAT2 BCL10 BCL2 BCL2L2 BCL6 BCORL1 BDH2 BDKRB2 BDNF BEGAIN BEST1 BET1L BFSP1 BHLHE40 BHLHE41 BICC1 BID BIN2 BIRC3 BIRC5 BLCAP BLNK BLOC1S2 BLVRA BMAL2 BMF BMP1 BMP4 BMPR1B BMPR2 BNIP3 BNIP5 BOC BPGM BPIFB1 BPIFB2 BRPF3 BRWD3 BTC BTRC BUB1 BUB1B C15orf62 C16orf86 C1GALT1 C1QL4 C1QTNF2 C1QTNF6 C1orf105 C1orf115 C1orf116 C1orf21 C1orf210 C21orf58 C21orf91 C2CD4A C2orf68 C3orf52 C3orf80 C4orf33 C5 C6orf15 CA10 CA12 CA13 CA8 CA9 CACHD1 CACNA1B CACNA1D CACNA1G CACNA1I CACNA2D1 CACNA2D3 CACNG4 CADPS CADPS2 CALCOCO1 CALCOCO2 CALCRL CALD1 CALM3 CALML5 CAMK2B CAP1 CAPN2 CAPN5 CAPN8 CAPN9 CARMIL2 CARMIL3 CARNS1 CASKIN1 CASQ1 CASQ2 CAST CAV1 CAV2 CBLC CBX7 CCDC102A CCDC136 CCDC15 CCDC160 CCDC163 CCDC183 CCDC184 CCDC30 CCDC74A CCDC8 CCDC80 CCDC88A CCDC91 CCKBR CCL22 CCL28 CCN1 CCN2 CCN5 CCNA2 CCNB1 CCNB2 CCNF CCNG2 CCNJ CCNJL CCNP CCR1 CCR3 CCR5 CD109 CD276 CD302 CD36 CD59 CD82 CD9 CDA CDAN1 CDC20 CDC20B CDC25B CDC25C CDC42EP3 CDCA2 CDCA3 CDCA4 CDCA5 CDCA8 CDCP1 CDH2 CDK1 CDK14 CDK18 CDK19 CDK2AP1 CDK7 CDKN1A CDKN2B CDKN2C CDKN2D CDKN3 CDO1 CDSN CDT1 CEACAM5 CEACAM6 CECR2 CELF2 CELF4 CEMIP CEMIP2 CENPA CENPE CENPF CENPH CENPK CENPM CEP152 CEP250 CEP55 CEP57L1 CEP72 CEP85L CERK CFAP36 CFAP74 CFAP91 CFAP92 CFLAR CGA CGNL1 CGREF1 CHAF1A CHAF1B CHD1L CHMP4C CHN2 CHPF2 CHRD CHRM2 CHRM3 CHRM4 CHST11 CHST15 CHTF18 CIB1 CIT CKAP2L CKAP5 CKB CKS1B CKS2 CLCF1 CLCNKA CLDN1 CLDN11 CLDN12 CLDN23 CLDN9 CLDND1 CLEC3A CLEC7A CLGN CLIC2 CLIP1 CLK1 CLN8 CLPTM1L CLSTN2 CLU CMKLR2 CNIH2 CNKSR1 CNN3 CNNM1 CNNM2 CNTNAP5 CNTRL CNTROB COCH COL12A1 COL14A1 COL15A1 COL17A1 COL28A1 COL9A2 COLEC12 COMP COMT COQ8A CORO2A COTL1 COXFA4L2 CPA4 CPA5 CPED1 CPNE7 CPQ CPVL CREB3L4 CREB5 CREG2 CRISP3 CRISPLD1 CRISPLD2 CROT CRTAP CRYAB CSF1R CSGALNACT1 CST4 CST6 CTBP2 CTNNA2 CTNS CTSE CTSF CTSO CTSS CTTNBP2 CTTNBP2NL CTXN1 CUTC CXCL11 CXCL13 CXCL16 CXCL8 CXCR4 CXXC4 CXXC5 CYB5R5 CYP1A1 CYP26A1 CYP2U1 CYP39A1 CYP4B1 CYP4F3 CYP4Z1 D2HGDH DAB2 DACH1 DAGLA DAPK2 DAPP1 DBNDD2 DBP DCAF11 DCAF13 DCBLD2 DCHS2 DCLK2 DCST2 DCTN3 DDAH2 DDB2 DDC DDX52 DEGS1 DEGS2 DENND1C DENND2A DENND2D DEPDC1 DEPDC1B DEPDC7 DEPTOR DGKA DGKH DGKI DHRS13 DHRS4L2 DHTKD1 DHX32 DIO1 DIO2 DISP3 DKK1 DKK2 DLG4 DLG5 DLGAP1 DLGAP4 DLGAP5 DLK1 DLX4 DLX5 DLX6 DMP1 DMPK DNAAF4 DNAH11 DNAJC1 DNAJC10 DNAJC15 DNM1 DNM3 DNMBP DNMT1 DNMT3B DOC2A DOCK10 DOCK11 DOCK2 DOCK4 DOK7 DOT1L DPP4 DPYSL3 DRAM1 DSC1 DSC2 DTL DTNA DTX4 DUSP1 DUSP14 DUSP16 DUSP2 DUSP3 DUSP6 DUSP8 DYNLL1 DYSF E2F2 E2F3 E2F7 E2F8 ECHDC3 ECI2 EDA EDN1 EDN2 EEF1A2 EEF1G EEPD1 EFCC1 EFEMP1 EFHD1 EFNA1 EFNA4 EFNB1 EGFL7 EGR3 EHD1 EIF4B EIF4G2 ELAPOR1 ELF1 ELL2 ELMO1 ELOVL4 ELOVL7 EMC9 EME1 EMILIN3 EML2 EMP1 ENAH ENC1 ENDOU ENO2 ENOX1 ENPP1 ENPP3 ENTPD3 ENTPD8 EP300 EPB41L3 EPB41L5 EPC1 EPDR1 EPGN EPHA1 EPHA3 EPHA6 EPHB3 EPHX2 EPPK1 EPS8L1 ERBB2 ERBB4 ERFE ERMP1 ERN1 ERO1B ESPL1 ESPN ETFB ETFDH ETNK2 ETS1 ETV6 EVA1C EVL EXOSC2 EXPH5 EYA2 EYA4 EZH1 EZR F2R F2RL1 F3 F7 FADS3 FAHD2A FAHD2B FAIM2 FAM107B FAM110B FAM131C FAM161A FAM161B FAM171B FAM177A1 FAM181B FAM184A FAM216A FAM227A FAM234B FAM241A FAM3D FAM9C FANCD2 FANCE FANCG FANCI FANK1 FARP1 FARP2 FAS FASTKD1 FAT2 FAT4 FAXC FBLIM1 FBLN1 FBLN2 FBN2 FBXO32 FBXO36 FBXO44 FBXO5 FBXW10 FBXW10B FCHO1 FER1L6 FES FEZF1 FGD5 FGD6 FGF1 FGF11 FGF12 FHDC1 FHIP1A FHL2 FJX1 FKBP7 FLNA FLNB FLRT2 FLRT3 FLT1 FMN1 FMNL3 FN1 FNDC3B FNDC4 FOXC1 FOXD1 FOXD2 FOXG1 FOXI1 FOXJ1 FOXM1 FOXN3 FOXRED2 FPR3 FREM2 FRMD3 FRY FSIP2 FST FSTL1 FSTL3 FSTL4 FURIN FXYD5 FYN FZD4 G6PD GABARAPL1 GABBR2 GABRA2 GABRA3 GABRE GABRP GABRQ GALNS GALNT1 GALNT10 GAPDH GAREM1 GARIN1B GAS2L3 GASK1B GATA3 GATM GBA1 GBP2 GBP3 GCLC GCLM GDF15 GDI1 GDPD5 GFI1 GFOD1 GGT6 GJA5 GJB2 GJB4 GJB5 GLA GLB1L2 GLCCI1 GLDC GLI3 GLIPR2 GLS2 GLUD1 GLUD2 GLUL GM2A GMNN GMPR GNAI1 GNAZ GNB5 GNL3 GOT2 GP2 GPC3 GPCPD1 GPI GPNMB GPR160 GPR63 GPR87 GPRC5A GPT2 GPX2 GPX8 GRAMD2A GREB1L GRHL3 GRIK4 GRIN3A GSDMA GSN GSTM3 GSTP1 GTF2IRD2 GTSE1 GUCY1A1 GUCY1B1 GUSB GXYLT2 H1-0 H1-10 H1-4 H1-5 H2AC6 H2AJ H2AX H2BC21 H3-3B H4C16 H4C8 HACD1 HACD2 HADH HAP1 HAS3 HASPIN HAUS4 HAUS5 HAUS8 HCFC1R1 HCN2 HDAC1 HDAC5 HDAC7 HDAC9 HDX HEBP1 HECW2 HEG1 HEPACAM2 HERC3 HES2 HES7 HEY1 HHIPL2 HIBADH HIF3A HIP1 HIRIP3 HJURP HKDC1 HLA-DQB1 HMG20B HMGA1 HMGA2 HMGB2 HMGCL HMGCLL1 HMGCS1 HMGN2 HMGN3 HMGN5 HMMR HMOX1 HMX3 HOMER2 HOMER3 HOMEZ HOPX HOXC13 HOXC8 HOXD9 HPCAL1 HPGD HPS5 HROB HS3ST3B1 HS6ST2 HSBP1L1 HSD17B11 HSD17B13 HSD17B8 HSPA2 HSPA8 HSPB8 HTR1D HTR1E HUS1 HYLS1 ICAM5 ID2 IER3 IER5L IFNGR1 IFT25 IGDCC3 IGF1R IGF2 IGFBP3 IGFBPL1 IGFL1 IGSF9 IKBKB IKBKE IKZF2 IL10RB IL17RE IL18 IL1RAP IL2RG IL32 IL4R IMPA2 IMPDH2 INCENP ING3 INHBA INHBB INPP4B INPP5B INPP5J IQCK IQGAP3 IRAK2 IRF1 IRGQ IRS1 IRX3 IRX5 IRX6 ISYNA1 ITGA6 ITGA8 ITGA9 ITGAV ITGB3BP ITGB6 ITGB8 ITIH6 ITM2B ITM2C ITPKA ITPR2 ITPRID1 IVL IVNS1ABP JADE2 JAG1 JAG2 JAK3 JAKMIP2 JAM3 JUN JUNB KALRN KANK3 KAT2B KAT6B KATNAL2 KCNAB2 KCND2 KCNG3 KCNH2 KCNH6 KCNJ15 KCNK12 KCNK2 KCNN4 KCNQ5 KCTD10 KCTD3 KIAA0930 KIAA1549 KIF11 KIF14 KIF15 KIF17 KIF18A KIF18B KIF20A KIF20B KIF22 KIF23 KIF24 KIF26A KIF2C KIF3C KIF4A KIF5C KIFC1 KIFC2 KIFC3 KITLG KL KLF4 KLF5 KLF6 KLHDC7B KLHDC8B KLHL7 KLK10 KLK11 KLK12 KLK13 KLK14 KLK6 KLK7 KLLN KMO KNL1 KNSTRN KNTC1 KPRP KRI1 KRT16 KRT17 KRT18 KRT3 KRT4 KRT6A KRT6B KRT7 KRT8 KRT80 KRT81 KRT86 KYAT1 KYNU L1CAM LAMA3 LAMB1 LAMB3 LAMC1 LANCL2 LANCL3 LAPTM5 LARGE1 LARGE2 LBH LCMT1 LCN2 LDHA LDLRAD2 LDLRAD3 LDLRAD4 LEF1 LEPROT LETMD1 LFNG LGALS1 LGALS12 LHFPL2 LHX4 LIF LIG1 LIMK2 LIN7A LINGO1 LIPG LIPH LIPK LMCD1 LMNB1 LMO3 LMO7 LMOD1 LMTK3 LOXL2 LOXL3 LOXL4 LPAR2 LPAR3 LPAR5 LPCAT2 LPIN3 LPL LRAT LRATD1 LRGUK LRIG1 LRIG3 LRMDA LRP12 LRP5 LRRC37A3 LRRC8D LRRK2 LRRN1 LRRN2 LRRTM3 LSM1 LSM4 LTBP1 LTBP2 LTBP3 LTF LUM LURAP1L LY6D LY6G6C LYN LYPD1 LYPD6 M1AP MAB21L4 MACC1 MACO1 MACROD1 MAF MAFB MAGEA4 MAGED2 MAL MAL2 MALL MAMDC2 MAMDC4 MAML2 MAML3 MAMLD1 MANEAL MAOB MAP1B MAP2 MAP3K1 MAP3K20 MAP3K5 MAP4K2 MAP4K4 MAP6D1 MAP7 MAPK15 MAPK3 MAPKAPK2 MAPT MARK1 MASP1 MAST1 MAST3 MATN3 MBOAT1 MC5R MCAM MCC MCCC2 MCF2L MCM2 MCM3 MCOLN2 MCOLN3 MDFI MDH2 MED12 MED23 MEF2C MEGF6 MEIOC MEOX1 MEX3A MEX3B MFAP2 MFSD2A MGAT4A MGLL MGP MIA3 MICAL1 MICAL2 MID2 MIMS2 MINAR1 MISO1 MKI67 MKX MLNR MMP16 MN1 MND1 MORC1 MORN2 MPP2 MPZL2 MRAP2 MRAS MRPL13 MRPS18B MRPS28 MRPS9 MS4A7 MSH5 MSLN MSRB3 MST1R MSX2 MT-ND3 MT1F MT2A MTBP MTMR2 MTTP MTUS1 MUC20 MVP MXD1 MXD3 MXI1 MXRA8 MYBL2 MYCL MYCN MYD88 MYH10 MYLIP MYO18A MYO1B MYO1E MYO3B MYO6 MYO7A MYOF MYPN MYRIP N4BP3 NACAD NALF1 NALF2 NANOS1 NARS2 NASP NAT1 NAT2 NAV1 NBEAL2 NBN NBPF1 NCAM2 NCAPD2 NCAPD3 NCAPG NCAPG2 NCAPH NCF2 NCK2 NCMAP NCOA4 NCR3LG1 NDC80 NDE1 NDRG1 NDST1 NDUFC2 NDUFV1 NEDD4 NEDD4L NEDD9 NEIL3 NEK2 NEK3 NEK7 NEMP1 NEURL1 NEURL1B NEUROG2 NEXMIF NFE2L3 NFIA NFIB NHLRC1 NHS NIBAN1 NKAIN1 NKAP NKPD1 NKX2-2 NKX3-1 NLN NLRP6 NOCT NOG NOTCH1 NOXO1 NPAS2 NPNT NQO1 NR2F2 NR3C2 NRBP2 NRCAM NRG3 NRM NRP2 NRSN2 NRXN3 NSD2 NSMAF NT5C2 NTN4 NTPCR NUAK1 NUCB2 NUDCD2 NUDT10 NUDT16 NUDT3 NUDT4 NUDT9 NUF2 NUGGC NUP210 NUSAP1 NVL NWD2 NXPH3 NXPH4 OCIAD2 ODAM ODC1 ODF2 ODF2L OPN3 OR10H1 ORAI2 OSBPL1A OSBPL5 OSGIN1 OSMR OSR2 OTULINL OTX1 P2RX2 P2RX4 P2RY1 P2RY2 P3H2 P4HA1 PACSIN1 PADI1 PADI3 PAK1 PAK2 PAK3 PALM PAM PAN2 PAPLN PAPSS2 PAQR3 PAQR5 PAQR7 PARD3 PARM1 PARP2 PARP4 PARP8 PARVB PAX6 PAX9 PBK PBXIP1 PCDH10 PCDH17 PCDH7 PCDH8 PCDH9 PCDHA11 PCDHA4 PCDHA5 PCDHA6 PCDHAC1 PCDHB10 PCDHB11 PCDHB13 PCDHB14 PCDHB16 PCDHB2 PCDHB7 PCDHB8 PCDHGA10 PCDHGB1 PCK2 PCLAF PCNT PCOLCE2 PCSK1N PCSK2 PCSK5 PDCL3 PDE4A PDE4B PDE8B PDGFA PDGFB PDGFC PDGFD PDK1 PDK3 PDLIM1 PDZD2 PDZK1 PECR PENK PER2 PER3 PFKFB3 PFKFB4 PFKP PGCKA1 PGGHG PGK1 PGLYRP2 PGM5 PHEX PHF19 PHF7 PHLDA1 PHLPP1 PHOSPHO1 PHTF1 PHYHIPL PIANP PIF1 PIGP PIK3IP1 PIMREG PIP PISD PITPNM2 PITX2 PKD1L1 PKIB PKN3 PLA2G3 PLA2G4C PLA2G7 PLAAT2 PLAAT3 PLAAT4 PLAC8 PLAGL1 PLAU PLCB2 PLCD4 PLCE1 PLCL2 PLCXD3 PLD6 PLEKHA2 PLEKHA5 PLEKHA8 PLEKHD1 PLEKHF2 PLEKHG1 PLEKHH2 PLEKHM1 PLEKHS1 PLIN4 PLK1 PLK2 PLLP PLPP4 PLPP5 PLS3 PLXNA2 PLXNB1 PLXND1 PMEPA1 PMM1 PMP22 PNCK PNMT PNPLA1 PNPLA3 POC1A PODXL POLD2 POLE POLQ POLR2A POMP PON2 POU3F3 PPARG PPARGC1B PPFIA3 PPFIA4 PPFIBP1 PPIC PPL PPM1K PPP1R3C PPP1R3E PPP1R9A PPP2CB PPT1 PRC1 PRELID2 PRELID3A PRKAA2 PRKAR1B PRKCD PRKD1 PRKDC PRLR PRMT2 PROC PROCA1 PROKR1 PROZ PRPH PRR11 PRRG1 PRRX1 PRSS12 PRSS23 PRUNE2 PSIP1 PSMA3 PSMB2 PSMC3IP PSMD1 PSMD11 PSMD12 PSME1 PSORS1C1 PSRC1 PTCHD4 PTGER3 PTGER4 PTGES PTGR1 PTHLH PTMA PTPN12 PTPN13 PTPN14 PTPN21 PTPN3 PTPRD PTPRG PTPRZ1 PTTG1 PTTG1IP PVR PWWP3B PXDN PXYLP1 QPCT QRSL1 QSOX1 RAB17 RAB20 RAB29 RAB30 RAB31 RAB3B RAB5IF RAB9A RACGAP1 RAD51AP1 RAD54L RADX RAET1L RAI14 RAI2 RAP1GAP RAPGEF3 RAPSN RASA4 RASD2 RASGEF1B RASGRP1 RASSF3 RASSF4 RASSF6 RASSF8 RBL1 RBMS2 RBP7 RCAN2 RCCD1 RCN2 RDH10 RDH16 RECK RECQL4 REEP6 RELL1 REP15 RERG RETREG1 REXO2 RFC3 RFLNB RFTN1 RFX2 RGCC RGL1 RGS14 RGS2 RGS3 RGS5 RHBDL3 RHEBL1 RHOBTB1 RHOBTB3 RHOU RIMS3 RIN2 RIPK2 RNASE1 RNASEH2A RND1 RND3 RNF144A RNF144B RNF145 RNF148 RNF150 RNF157 RNF168 RNF207 RNF217 RNF224 RNF39 RNF43 ROBO1 ROBO2 ROR2 RORB RORC RPH3AL RPL23A RPL41 RPL7 RPL7A RPS16 RPS24 RPS3A RPS6 RPS6KA3 RPS8 RRM2 RSRC1 RTKN2 RTN4 RTTN RUMY1 RUMY2 RUMY4 RUNX1 RUNX2 RUSC2 S100A10 S100A11 S100A16 S100A4 S1PR3 SAA1 SAA2 SACK1B SACK1D SALL1 SAMD12 SAMD4A SAMD5 SARAF SASH1 SATB1 SBDS SBF2 SBSPON SC5D SCARA5 SCCPDH SCEL SCLT1 SCML2 SCN9A SCNN1B SCP2 SDC1 SDC2 SDCBP SDF2 SDHA SDSL SEC14L1 SECTM1 SELENBP1 SELENOM SEMA3D SEMA3E SEMA5B SEMA7A SEMG1 SERINC2 SERINC5 SERPINA5 SERPINB5 SERPINB6 SERPINB8 SERPINE1 SERPINI1 SESN3 SESTD1 SETD9 SGCD SGK1 SGO1 SGO2 SH2D4A SH3BGRL SH3BGRL2 SH3BP4 SH3BP5 SH3D19 SH3RF1 SH3RF2 SH3TC2 SHB SHISA2 SHISA9 SHMT2 SIDT1 SIK1 SIK3 SIPA1L2 SIRT3 SIRT5 SIX1 SIX2 SKA1 SKIL SLBP SLC12A1 SLC12A2 SLC12A3 SLC15A2 SLC16A10 SLC16A12 SLC16A6 SLC17A5 SLC18B1 SLC19A3 SLC1A1 SLC22A4 SLC23A3 SLC25A36 SLC25A37 SLC25A5 SLC25A53 SLC26A1 SLC27A1 SLC27A6 SLC29A1 SLC29A3 SLC29A4 SLC2A13 SLC2A4 SLC31A2 SLC35C1 SLC35F3 SLC35F6 SLC37A2 SLC38A2 SLC38A5 SLC38A9 SLC39A10 SLC40A1 SLC41A1 SLC41A2 SLC43A1 SLC45A3 SLC4A10 SLC4A4 SLC4A8 SLC6A14 SLC6A2 SLC6A20 SLC7A2 SLC7A8 SLC9A4 SLCO2A1 SLCO4C1 SLIT2 SLIT3 SLITRK4 SLITRK5 SLITRK6 SLPI SMAD1 SMAD3 SMAD6 SMAD7 SMAD9 SMAGP SMARCC2 SMC1A SMC1B SMC4 SMCO4 SMIM29 SMOC1 SMPDL3B SMURF2 SMYD2 SNAI2 SNAP23 SNF8 SNTA1 SNX24 SOBP SOCS6 SORCS1 SORL1 SOS2 SOX11 SOX12 SOX2 SOX4 SOX5 SOX6 SOX9 SP110 SP140 SP140L SPA17 SPAG4 SPAG5 SPARC SPC24 SPC25 SPDL1 SPDYA SPHK1 SPIN1 SPIN2B SPIN3 SPINK5 SPINT2 SPNS2 SPOCK1 SPOCK2 SPOP SPRR1B SPRR3 SPTB SPTBN1 SRC SRCIN1 SRPK3 SRPRB SRRM3 SSRP1 SSTR1 SSTR2 ST14 ST3GAL1 ST3GAL2 ST3GAL4 ST6GALNAC1 ST6GALNAC3 ST6GALNAC6 STAC STARD3NL STARD9 STEAP1 STEAP1B STEAP2 STING1 STK26 STK39 STMN1 STOM STON1 STOX1 STOX2 STPG1 STRA6 STRADB STS STX3 STXBP1 SUCLG1 SUCO SULT1A1 SULT1E1 SUMF1 SUSD1 SUSD2 SUSD5 SVIL SYCE2 SYDE1 SYDE2 SYNE1 SYNE2 SYNGR1 SYNPO SYT13 SYT7 SYTL4 SYTL5 TAC3 TACC1 TAF13 TAF3 TANC1 TANC2 TAOK3 TAS1R3 TAX1BP3 TBC1D31 TBC1D4 TBC1D8 TBCA TBX2 TBX4 TBX6 TCF19 TCF20 TCF24 TCF4 TCF7 TCIM TCL1B TCN1 TCP11L1 TDG TEAD1 TECR TEF TENM3 TENM4 TENT5A TENT5B TENT5C TES TESC TESMIN TEX15 TEX9 TFDP2 TFEB TFF1 TFF3 TGFA TGFB1 TGFB2 TGFB3 TGFBR1 TGFBR2 TGFBR3 TGM2 THBS1 THBS3 THPO THRAP3 THSD1 THSD4 THSD7B TICRR TIFA TIMELESS TIMP1 TIMP2 TIMP3 TIMP4 TINAGL1 TIPARP TIPE1 TK1 TLE4 TLE6 TLN2 TLR2 TLR3 TLR6 TM4SF1 TMBIM1 TMC7 TMCC3 TMED3 TMEM107 TMEM108 TMEM117 TMEM140 TMEM144 TMEM150A TMEM164 TMEM229A TMEM229B TMEM40 TMEM42 TMEM43 TMEM44 TMEM45A TMEM45B TMEM52 TMEM63B TMEM86A TMEM8B TMLHE TMOD1 TMOD3 TMPRSS11E TMPRSS2 TMPRSS4 TMSB15B TMSB4X TMTC2 TNC TNF TNFAIP2 TNFAIP3 TNFAIP8 TNFRSF10A TNFRSF12A TNFRSF18 TNFRSF19 TNFRSF21 TNFSF10 TNFSF15 TNIK TNNT1 TNS3 TNS4 TNXB TOP2A TOX3 TP53I3 TP53INP2 TP63 TP73 TPI1 TPM1 TPM4 TPPP3 TPX2 TRAK1 TRAP1 TREM1 TRERF1 TRH TRIM14 TRIM16 TRIM2 TRIM29 TRIM38 TRIM59 TRIM6 TRIM7 TRIP13 TRNP1 TROAP TRPA1 TRPM8 TRPV6 TSEN2 TSKU TSPAN1 TSPAN12 TSPAN15 TSPAN2 TSPAN5 TSPAN6 TSPEAR TTC17 TTC28 TTC39B TTC6 TTF2 TTN TUBA1A TUBA1B TUBB2B TUBB3 TUBB4B TUBG2 TUFT1 TWIST1 TXNDC15 TXNDC17 TXNRD1 UAP1L1 UBALD2 UBC UBE2C UBE2D4 UBE2E3 UBE2F UBE2J1 UBE2S UBE2T UBQLN2 UBTD2 UFC1 UFD1 UGT2B15 UNC13D UNC5C UNC79 UNKL UPK2 UPP1 UPRT USP43 USP6NL UVRAG VAMP2 VANGL1 VASN VDR VEPH1 VEZT VGLL1 VGLL3 VGLL4 VPS37B VRK1 VSIR VSTM2L VTCN1 VWF WASF3 WDR54 WDR62 WDR76 WIF1 WNT16 WNT8B WNT9A WWC1 WWC2 XCR1 XDH YBX2 YPEL1 ZBED5 ZBTB47 ZBTB7C ZBTB8B ZC3H6 ZCCHC24 ZDHHC7 ZDHHC9 ZFP36L1 ZFP36L2 ZHX3 ZIC1 ZNF175 ZNF185 ZNF217 ZNF254 ZNF286A ZNF350 ZNF365 ZNF385B ZNF395 ZNF423 ZNF425 ZNF462 ZNF486 ZNF552 ZNF587 ZNF608 ZNF652 ZNF675 ZNF710 ZNF711 ZNF713 ZNF827 ZNF829 ZNF850 ZNF90 ZNF91 ZNG1E ZSCAN2 ZSCAN31 ZSCAN9 ZSWIM5 ZWINT

Column: NIHMS1954806-supplement-7.xlsx-DEG_SUM185_MUT_VS_-_dox-gene
Genes (96): ACP6 AKR1C2 ANKRD22 ASCL1 ATP1B2 ATP6V0A4 BET1L C1orf21 CCL5 CD36 CFAP91 CKAP2L CMPK2 COMP DDX60 DDX60L DLX2 DMKN EDN1 EGR1 FGF17 FJX1 GSDMA HELZ2 HERC5 HERC6 HLA-B HLA-F HMMR HPGD HSD17B11 HSD17B13 IFI27 IFI44 IFI44L IFI6 IFIH1 IFIT1 IFIT2 IFIT3 IFIT5 IFITM1 IFITM3 IGFBP3 IRF1 ISG15 KRT16 KRT3 KRT6A KRT6B LGALS3BP LGALS9 MC5R MX1 MYPN NCAPD2 NEURL1 NID1 NR2F2 NUDT9 OAS1 OAS2 OAS3 OASL PARP10 PARP14 PARP9 PCDH11X PENK PLSCR1 PRKD1 PRRX1 REC8 RIGI RNF145 RSAD2 RTP4 SAMD9L SLC16A12 SLC25A36 SOBP SP100 SPATS2L STAT1 TGFB2 TIMP3 TPX2 TRANK1 TRIM22 TWIST1 UBC UBE2L6 USP18 WNT5A XAF1 ZNF608

Column: NIHMS1954806-supplement-7.xlsx-DEG_HCC3153_WT_VS_-_dox-gene
Genes (1247): ABCB6 ABCC2 ABCC3 ABCC4 ABCC5 ABHD17C ABI3BP ABLIM1 ABLIM3 ABTB3 ACACA ACADVL ACAT2 ACBD7 ACP5 ACSS2 ACTG1 ADA ADAM10 ADAM11 ADAM12 ADAM21 ADAM22 ADAM9 ADAMTS1 ADAMTS9 ADCK1 ADCY9 ADGRA2 ADGRF1 ADGRL3 ADISSP ADM5 AFF4 AGPAT4 AGTRAP AIF1L AJUBA AK7 AKAP5 AKT1S1 ALDH1L1 ALDOA ALDOC ALG14 ALKBH8 ALPG ALPK2 ALPL ALX4 ALYREF AMOT ANKRD1 ANKRD13B ANKRD22 ANKRD34B ANKRD6 ANOS1 ANTXR1 ANXA8L1 AOX1 AP1S1 AP5M1 APBA2 APCDD1 APCDD1L APLF APOD APOL1 APOL6 APRT AQP1 AQP3 AR ARAP3 ARFGEF3 ARHGAP20 ARHGAP26 ARHGAP31 ARHGAP33 ARHGAP5 ARHGDIB ARHGEF25 ARID5A ARL10 ARL6 ARNT2 ARPC5 ARRDC3 ARSB ART3 ASB13 ASF1B ASIC1 ASPHD2 ASPN ASTN1 ATG4A ATOSA ATP10A ATP1B1 ATP1B2 ATP6V1B2 ATP6V1C1 ATP6V1C2 ATP9A ATRNL1 ATXN1 AUTS2 AZGP1 B2M B3GNT2 B3GNT3 B4GALNT2 B4GALNT4 B4GALT1 BACE1 BACH1 BACH2 BARX2 BAZ1A BBS7 BCKDK BET1L BEX1 BEX3 BGN BICDL1 BIRC2 BMERB1 BMPR2 BNC2 BNIP3 BPNT2 BRINP2 BTBD3 BTG1 BTG3 BTN2A2 BTN3A1 BTN3A2 BTN3A3 C1QL1 C1QTNF1 C1orf116 C1orf226 C21orf91 C2CD3 C3 C3orf70 C5orf46 C9orf152 CA8 CA9 CABLES1 CALB2 CALD1 CALM3 CAMK1G CAMK2N2 CAND1 CAPN13 CAPRIN2 CARM1 CASP1 CASP4 CASZ1 CCBE1 CCDC124 CCDC167 CCDC3 CCDC71L CCDC80 CCL2 CCL20 CCL5 CCN4 CCNG1 CCSAP CD109 CD164 CD2AP CD55 CD58 CD70 CD82 CDC42EP3 CDC50A CDH13 CDH3 CDH6 CDK10 CDK14 CDK19 CDK2AP2 CDK7 CDT1 CEACAM1 CEBPB CECR2 CELA3B CELF2 CEMIP CENPM CENPT CEP97 CERS4 CERS5 CFAP126 CFAP58 CFAP61 CFHR1 CFL1 CGNL1 CHCHD10 CHIC1 CHMP5 CHODL CIMAP3 CLCF1 CLCN5 CLCN6 CLDN1 CLDND1 CLGN CLN5 CLSTN2 CLU CMTM6 CNDP2 CNKSR3 CNR1 CNST CNTN1 COA3 COBLL1 COL12A1 COL17A1 COL24A1 COL3A1 COL4A5 COL8A1 COL9A2 COLEC12 COQ8A CORO1A COX6B2 COXFA4L3 CPA4 CPD CPE CPEB3 CPEB4 CPLANE1 CPNE7 CRABP2 CREG2 CRIPT CRISPLD2 CRTAC1 CSMD1 CSNK1G2 CSRNP3 CTDSP1 CTDSP2 CTNNAL1 CTNNB1 CTNND2 CTSB CTSC CTSS CTU2 CUBN CUTC CX3CL1 CXADR CXCL10 CXCL11 CXCL16 CXCL3 CYLD CYP1A1 CYP26A1 CYP7B1 D2HGDH DAB2 DACH1 DAPP1 DBR1 DCAF17 DCBLD1 DCBLD2 DDAH1 DDR2 DDX60L DEFB1 DENND2A DEPDC7 DEPTOR DHCR24 DHCR7 DHRS2 DIP2B DKK1 DKK2 DMAC1 DMRTA1 DMXL1 DNAAF3 DNAH5 DNAI4 DNAJB1 DNAJC12 DNAJC28 DNAL1 DNM3 DNMBP DNMT3B DNPH1 DOCK10 DPF3 DPP4 DPY19L1 DPYD DPYSL5 DQX1 DRC1 DRC8 DTNB DTX4 DUSP10 DYNC2LI1 DYRK2 DYRK3 EBF2 EBP EDEM3 EDN1 EDN2 EEA1 EEPD1 EFHC1 EFNB2 EFR3B EGFR EGLN3 EHHADH EI24 EIF4E3 EIF4EBP1 ELAVL3 ELOVL4 ELOVL6 EMB EML3 EMSY EN1 ENAH ENDOD1 ENKD1 ENOX1 ENOX2 ENPP4 ENTPD2 EOMES EPAS1 EPB41L1 EPHA1 EPHB2 EPHX4 EPN3 ERAP1 ERCC4 ERG28 ERO1B ERP27 ETNK2 ETV4 ETV7 EVL EXOC3L4 EYA2 F2R F2RL1 F3 FADS2 FAH FAIM FAM110B FAM111A FAM117A FAM131B FAM167A FAM171B FAM181B FAM20C FAM3C FAM78A FASN FAT4 FAXDC2 FBL FCHO1 FDPS FEM1B FGF13 FGF2 FGF5 FGF9 FGFBP1 FGFR2 FGFR4 FGG FIG4 FLNB FLRT2 FMN2 FN1 FNBP1 FNDC10 FNDC3A FNDC3B FOLR1 FOSL1 FOXA1 FOXI1 FOXJ1 FOXO1 FOXO6 FPR3 FREM2 FRMD3 FRYL FSD1 FSIP2 FTH1 FUCA1 FUT3 FUT8 FUT9 FXYD6 FYB1 FYCO1 FZD2 G6PD GALK1 GALM GALNT10 GALNT14 GALNT16 GALNT5 GAPVD1 GATA3 GBP2 GBP4 GBP5 GCH1 GCNT1 GGH GGT5 GIT1 GJB4 GJC1 GLI2 GLIPR1 GLYATL2 GNAL GNAQ GNAZ GNG11 GPC1 GPC4 GPR183 GPR37 GPRIN3 GPT2 GRHL1 GRIN2A GRK4 GTPBP8 GUCY1A2 GXYLT2 H1-2 H2AC25 H2AC6 H2AX H2BC12 H2BC21 H2BC5 HACE1 HAUS8 HBEGF HCFC1R1 HDAC9 HDHD5 HECTD1 HEG1 HEPACAM2 HEXB HIBADH HIVEP2 HLA-A HLA-B HLA-C HLA-DQB1 HLA-F HLTF HMGA1 HMGA2 HMGB2 HMGCL HMGCR HMGCS1 HMOX1 HOMER3 HPGD HPSE HS3ST3B1 HSD17B6 HSPA13 HSPA2 HSPB8 HSPG2 HTRA1 HUNK HYAL1 HYCC1 ICAM1 ID1 ID2 IDI1 IFI6 IFIT1 IFIT2 IFIT3 IFIT5 IFITM1 IFITM2 IFNAR2 IFRD2 IGFBP2 IGFBP4 IL17RD IL18 IL18R1 IL1RAP IL22RA2 IL23R IL33R IMPA1 INF2 ING5 INHBA INO80D INPP4A INPP4B INPP5F INSIG1 IRS1 IRX3 IRX5 ISLR2 ISYNA1 ITGA1 ITGAV ITGB2 ITPR1 ITPR2 JPH3 JUND KANK4 KBTBD8 KCNB1 KCNC4 KCNJ2 KCNK2 KCNK5 KCNMA1 KCNQ5 KDELR1 KHDRBS2 KIAA1549L KIF18B KIF3A KIF3C KLF12 KLF3 KLF4 KLHDC3 KLHL24 KLHL28 KLHL30 KLK7 KMO KMT5C KRT16 KRT18 KRT7 KRT8 KRT9 KRTAP19-3 KRTAP20-2 KRTCAP3 L3MBTL1 LACC1 LAMA3 LAMA4 LAMC3 LAPTM4A LAPTM5 LARGE2 LCA5 LCK LCN2 LDLR LDLRAD4 LDOC1 LEPR LGR4 LHFPL2 LHFPL6 LIG4 LIMS1 LIPH LITAF LMNB2 LONRF1 LPAR1 LPCAT3 LPCAT4 LPIN2 LPP LPXN LRP1B LRP6 LRP8 LRRC15 LRRC49 LRRK1 LRRN2 LSS LUM LURAP1L LUZP2 LYSMD1 LYST MACC1 MACF1 MACROD1 MACROH2A2 MAF MAFB MALT1 MANEA MAP2 MAP2K6 MAP3K7CL MAP4K3 MAPK3 MAPK8IP1 MAPK8IP2 MATCAP2 MATN3 MB MBOAT7 MEAF6 MEF2A MEST MET MFAP3L MFHAS1 MFSD11 MFSD6 MGAT3 MGP MIA MIER1 MINDY2 MITF MLLT3 MMAB MME MMP13 MMP3 MMS19 MOXD1 MPP2 MRAS MRC2 MRI1 MRO MROH6 MRPL54 MRPS26 MRTFB MSMO1 MTA1 MTM1 MTMR9 MTX3 MUC3A MVD MVK MXD3 MXRA5 MYBL2 MYH14 MYLIP MYLK MYO1B MYO5A MYO7B MYOM1 MYOZ1 MYPN NACC1 NALCN NAT14 NATD1 NAV3 NCAM2 NDRG3 NEDD4 NEFH NEGR1 NELFA NES NEURL1 NFATC2 NFE2L2 NFIA NFIB NGFR NID1 NID2 NKD2 NKIRAS1 NKX3-1 NLRC5 NLRP1 NME5 NMNAT2 NNMT NPL NPM3 NPR3 NPTX2 NPTXR NR1D2 NR2C2AP NR2F1 NR5A2 NRDE2 NRG1 NRP2 NRXN1 NSDHL NTPCR NUB1 NXN OAF OBSL1 ODAD2 OLAH OLFM2 OLFML2B OLR1 OSBPL10 OSR1 OSR2 OSTM1 OTUB2 OTUD3 OXR1 P2RX7 P2RY6 P3H2 PACC1 PADI2 PAFAH2 PAG1 PAGR1 PAIP2B PAK2 PALLD PANX1 PANX2 PAPPA PARP9 PBRM1 PCDH1 PCDH10 PCDH9 PCDHA10 PCED1B PCGF5 PCMTD1 PCYT2 PDCD1LG2 PDE4D PDE5A PDGFC PDIA5 PDXK PDZD4 PEAK1 PEMT PFKFB4 PGD PGF PHETA1 PHF1 PI3 PIGK PIK3R5 PIPOX PIR PLA2G4E PLAC1 PLAUR PLCE1 PLEKHA2 PLEKHA5 PLEKHA6 PLEKHG1 PLEKHH2 PLEKHN1 PLEKHS1 PLOD2 PLPP1 PLPP7 PLS1 PLXDC2 PLXND1 PMP22 PODXL POGLUT2 POLD4 POLK POLR1F POMGNT2 POPDC1 POR PPARG PPFIA3 PPIF PPP1CA PPP1R12B PPP1R14C PPP4C PRDM8 PRICKLE2 PRKCE PRKCH PRMT6 PROM1 PRORP PROSER2 PRR15L PRR16 PRRX1 PRSS12 PRSS23 PSD3 PSD4 PSMB8 PSMB9 PSRC1 PSTPIP2 PTAR1 PTGFR PTGS2 PTHLH PTMS PTPN14 PURA PURG PXK PXN PYCR1 QPCT QPCTL QPRT QTRT1 RAB31 RAB8B RAB9A RABL3 RAET1L RALGPS2 RAMP1 RAPH1 RASD2 RASGEF1B RASSF2 RBM7 RBPJ RCAN1 RCAN2 RCBTB1 RCN1 RET RFFL RFLNB RGL1 RGS4 RGS7 RHOB RHOBTB3 RHOU RIC8A RICTOR RIMS1 RIMS2 RIMS4 RLN2 RNF112 RNF122 RNF144B RNF150 RNF43 ROBO1 ROS1 RPL28 RPN2 RPS21 RSBN1 RSPH4A RSPO4 RTN4RL2 RTRAF RUFY3 RUNX2 S100A14 S100A2 S100A4 S1PR3 SAA1 SAA2 SAA4 SAMD9 SAMD9L SAMHD1 SAXO6 SCARA3 SCCPDH SCD SCEL SCN3A SDC2 SDC4 SEC24A SEMA5A SEPSECS SERAC1 SERINC1 SERPINB8 SERPINE2 SERTAD2 SETBP1 SETD7 SFN SFXN3 SFXN5 SGF29 SGK1 SGMS2 SGPL1 SH2D4A SH2D5 SH3BGRL SH3BGRL2 SH3BP4 SH3RF1 SH3RF2 SHISAL1 SIPA1L1 SIX2 SLC12A2 SLC14A2 SLC16A1 SLC16A12 SLC17A5 SLC1A1 SLC22A17 SLC22A23 SLC22A31 SLC25A1 SLC25A10 SLC25A22 SLC25A27 SLC25A36 SLC25A39 SLC25A4 SLC26A2 SLC27A1 SLC28A3 SLC29A2 SLC2A12 SLC2A4 SLC30A3 SLC30A4 SLC33A2 SLC35D1 SLC35F6 SLC37A4 SLC39A8 SLC44A1 SLC46A3 SLC52A3 SLC5A1 SLC60A1 SLC60A2 SLC6A17 SLFN12 SLFN5 SLIT2 SLITRK5 SLITRK6 SMC1B SMIM11 SMIM43 SMO SMOX SNAI2 SOCS2 SOCS4 SORCS2 SORD SORT1 SOSTDC1 SOX13 SOX2 SOX6 SP110 SPAG1 SPC24 SPDEF SPNS2 SPOCK2 SPRED1 SQLE SREBF2 SRPX SRPX2 SSBP4 ST3GAL6 STAC STAC2 STARD10 STARD4 STIM1 STIM2 STK17A STK17B STMN3 STOX2 STRN STS STX11 SULT1A1 SULT4A1 SWT1 SYN3 SYNE1 SYNE4 SYNJ2 SYNM SYNPO2 SYT14 SYT2 SYT6 SYT7 SYTL2 TACC1 TANC1 TAP1 TBC1D19 TBC1D31 TBC1D8B TBC1D9 TBX18 TBX3 TCEANC2 TCHH TCP11L1 TEK TERT TFPI2 TGFA TGFB3 TGFBR3 THAP11 THBS1 THRB TIMP3 TIPARP TKT TLE1 TLL1 TLN2 TLR1 TLR3 TM4SF18 TM7SF2 TMC4 TMCC3 TMEFF2 TMEM109 TMEM126B TMEM144 TMEM151A TMEM154 TMEM156 TMEM178B TMEM216 TMEM258 TMEM44 TMEM47 TMEM59 TMEM86B TMOD2 TMPRSS11D TMPRSS11E TMPRSS13 TMTC2 TMUB1 TNFAIP3 TNFRSF10D TNFRSF11A TNFRSF11B TNFSF15 TNFSF9 TNIP3 TNNT1 TNRC6B TOM1L2 TONSL TOP1MT TOX TOX2 TPBG TPD52 TPD52L1 TPI1 TRAM2 TRAPPC13 TRERF1 TRIB1 TRIM2 TRIM22 TRIM31 TRMT10A TRMT10B TRPM6 TSACC TSC22D2 TSEN34 TSHZ1 TSHZ2 TSPAN15 TSPAN5 TTBK2 TTC14 TTC19 TTC21B TTC28 TTC33 TTC9 TTYH1 TUBB3 TWSG1 TXNDC16 UBC UBD UBR1 UBTD1 ULBP2 UNC50 UNC5A UNC5C UNC5D UNK UPRT UQCRFS1 USH1C USP38 USP48 USP53 USP6NL UXS1 VAV3 VEGFC VGLL2 VPS45 WASF1 WDPCP WDR54 WIPF1 WNT5A WNT7B YPEL2 ZBTB41 ZBTB8B ZC2HC1C ZC3HAV1 ZC4H2 ZCCHC24 ZCWPW2 ZEB2 ZFHX3 ZFP14 ZFP36L2 ZFYVE16 ZHX2 ZMAT3 ZNF239 ZNF311 ZNF358 ZNF460 ZNF471 ZNF488 ZNF493 ZNF528 ZNF540 ZNF546 ZNF565 ZNF569 ZNF570 ZNF571 ZNF582 ZNF583 ZNF610 ZNF624 ZNF737 ZNF772 ZNF774 ZNF790 ZNF827 ZNF860 ZNF865 ZNF91 ZNRF1 ZSCAN20 ZSWIM4 ZSWIM6 ZXDA
